Paper: PMC7313746
Source: Rummagene, which extracts columns of genes from supplementary tables. Genes are given as human symbols even where the study used another organism, and not in the table's order.

Column: pone.0234270.s001.docx-0-Gene_Symbol
Caption: (NEB, USA) and quantitative real-time PCR was performed with gene-specific primers as indicated in **S1 Table**  Microarray data validation primers.The following primers were used in the qPCR validation experiments.(DOCX)  Click here for additional data file
Genes (20): RPL27, IL1B, RPL9, IL7, LSM5, PDCD5, SOCS1, RHD, COX7B, TNF, RSL24D1, TUBB2A, RPL23, IL1A, LRRN3, SOCS3, KRR1, IL7R, FOXP3, PDCD1
